Source: Rummagene, which extracts columns of genes from supplementary tables. Genes are given as human symbols even where the study used another organism, and not in the table's order.

Genes (14): ACVR2A, BCL9L, BMP4, BTRC, DDX6, IGF2BP1, LIG4, MAPK1, NR2E1, PHLDB1, SALL4, TBX3, TCF7L2, TRIM8
Column: animals-11-00292.nxml--Target_Gene
Caption: chicken ESCs, PGCs, and SSCs showed that 15 lncRNAs were differentially expressed in PGCs (**Table 3**)  Differences in Specific Expression Related to Germ Cell Differentiation in PGCs lncRNABCL9LLef-1BMP4LIG4MAPK1TBX3DDX6NR2E1TRIM8SALL4PHLDB1TCF7L2ACVR2ABTRCIGF2BP1

Paper: PMC7912682
